Gene lists read by software from the paper's tables and supplementary files (Rummagene). Names were converted to human gene symbols, whatever the organism studied; row order is not kept.

Genes (7): GATA1, GATA2, GATA3, GATA4, GATA5, GATA6, TRPS1
Column: 13048_2022_Article_974.nxml--GATA_family
Caption: between individual GATA family members and other clinicopathological features, such as pathological grade (Table **2**)  Correlation of GATA gene expression level with overall survival in ovarian cancer patients with different pathological gradeGATA1GATA2GATA3GATA4GATA5GATA6TRPS1

Paper: PMC9052646
